Paper: PMC3998089
Source: Rummagene, which extracts columns of genes from supplementary tables. Genes are given as human symbols even where the study used another organism, and not in the table's order.

Column: NIHMS495809-supplement-14.xlsx-Sheet1-Table_S5_Summary_of_quantitative_RT-PCR_primers_used_in_this_study
Genes (11): ALPL CCNB1 CDH1 CDKN2B DNMT1 GAPDH NANOG POU5F1 TET1 TET2 TET3

Column: nihms-495809.nxml--Unnamed_6
Caption: their parent cells, pointing to a “somatic memory” during reprogramming, and 1 is hyperDhMRs (**Table 1**)  Summary of large-scale hotspots between iPSCs and hESCsGenesAJAP1IntergenicCNTN4DPP6CSMD1FAM135B,COL22A1TCERG1L,MIR378cTMEM132CRBFOX1PTRPT
Genes (6): AJAP1 CNTN4 CSMD1 DPP6 RBFOX1 TMEM132C
